Paper: PMC9822106 (part 56 of 178)
Source: Rummagene, which extracts columns of genes from supplementary tables. Genes are given as human symbols even where the study used another organism, and not in the table's order.

Column: pcbi.1010761.s009.xlsx-Epi_GEMs-V8
Genes (44): WIPF2, CSTB, LUM, GABRP, SLC2A1, AGR2, SLC14A1, STMN1, KRT19, SEZ6, GSTP1, ATP1B3, IGFBP3, ALDH3A1, SOD3, CFD, CPA3, IL9R, ZNF276, RBP7, PRRX1, PCLAF, ACTL8, NUSAP1, APOC1, CCL3, DERL3, MMP1, ECM1, TMEM170B, ICA1, SPRR1B, SMIM43, CCL3L3, CLDN7, ELF3, FGFBP2, RIPOR2, SPRR2B, PTHLH, ATP1A3, VAMP1, SERPINF1, CALD1

Column: pcbi.1010761.s009.xlsx-Epi_GEMs-V9
Genes (39): IL2RA, TMOD1, MATK, ELF3, TBC1D4, NFE2, KRTDAP, SLPI, RETN, LMO7, NTS, CD160, IGFL2, CST3, RPS29, PHLDA2, MAD2L1, UCHL1, GSTA1, FRAT2, MAL, C1S, CPNE7, PCED1B, CD8A, RPS3A, RHCG, VPREB3, COA6, RPS3, COL8A1, CCNA2, SULT1B1, PIGR, SLC8A1, AEBP1, NECTIN4, CSF3R, MYL9

Column: pcbi.1010761.s009.xlsx-Epi_GEMs-V10
Genes (44): CD36, PLAC8, CRYAB, CD160, GSTM3, TREM2, KRT6B, LIM2, TIGIT, SDC4, C20orf204, CD96, LDLRAD4, CLDN7, CD226, FGFBP1, TNFSF4, LAPTM4A, SAA2, ANXA1, TOP2B, TUBA1B, ALDH3A1, TMEM170B, THY1, STEAP4, DAPK1, DEFB1, ALDH1A1, CXCL13, C16orf54, SLN, CLDN4, DUOX2, CALML5, LGALS7B, PI3, DYNLL2, SLC6A14, CNR2, PIGR, NTRK2, BIRC5, KRT14

Column: pcbi.1010761.s009.xlsx-Epi_GEMs-V11
Genes (44): TNFAIP6, SAMSN1, PTGER2, KPNA2, PLAC8, KIR2DL3, ZBTB16, NTS, SERPINB13, TRAF1, MS4A2, CD209, PTHLH, CD24, SLPI, IGFBP7, CXCL8, ADH7, AKR1B10, FOLR3, PDCD1, SLC27A2, MALL, DSG3, WFDC2, PRRX1, KLRC2, FCRL6, G0S2, AIF1, IL36RN, CYSRT1, RBP1, CCL4L2, GBP1, SPRR2D, BTLA, KLRC4, CDKN3, SPINT2, RAB37, MAL, FCN1, RAI14

Column: pcbi.1010761.s009.xlsx-Epi_GEMs-V12
Genes (43): SSTR3, CCNB2, CD36, CLCA2, FTL, MLC1, SFN, CD24, FABP3, NUPR1, MYBL1, BEND7, MS4A4A, SARDH, P2RY13, TPD52, SDC2, UGDH, BLVRB, SQLE, TACSTD2, SCGB3A1, KIR3DL1, PCOLCE, TUBB6, KRT78, CHI3L2, FAM184A, CD9, ADTRP, CYP1B1, STAMBPL1, SULT2B1, MIDN, TYROBP, COL5A2, SLC27A2, ISG15, SAP25, LY6D, DMKN, CCL4L2, TSPAN1

Column: pcbi.1010761.s009.xlsx-Epi_GEMs-V13
Genes (39): OLIG1, ZG16B, VSTM1, RAB11FIP1, TMPRSS11D, UBE2C, CLDN10, LILRA1, COXFA4L2, PGD, MYL2, TNFRSF12A, ASPM, CALD1, ZBTB32, KLRF1, WFDC2, IFI27, AGR2, MDM4, DES, LYPD3, PACSIN1, SERPINF1, ZNF441, RETREG1, LOXL1, PRKAR2A, CALML5, SLITRK4, THEMIS, CPE, ECM1, MMP13, MSRB1, TPD52, RPS29, CLDN7, SCGB1A1

Column: pcbi.1010761.s009.xlsx-Epi_GEMs-V14
Genes (43): TMPRSS11E, TXN, SPRR2E, IGFBP6, ZNF382, CTSK, SMIM22, SLC1A7, SAMD9L, IGFBP3, SENP6, KRT14, FCER2, ZNF564, KRTDAP, ITGB4, SUGCT, KRT19, IPCEF1, SLPI, BICDL1, MRGPRF, NQO1, CCDC141, CKS2, MALL, RETN, S100A11, PTPRS, SPRR1B, TRAT1, RHOV, GJA1, GPC3, CSTB, CARD11, SPINK5, UBE2S, CD247, CX3CR1, DOK3, KRT86, FTL

Column: pcbi.1010761.s009.xlsx-Epi_GEMs-V15
Genes (44): KIR2DL4, CCDC141, DCUN1D1, ARHGAP25, PLK1, TMPRSS11B, KRT19, SRPX, AKR1B10, ARK2C, KRT5, ASGR1, H2AX, AQP9, SYNPO2, SUPT3H, MYL1, CLCA2, LTF, EMILIN1, NTRK2, ZNF80, CPNE7, CATSPER1, KRT13, ACKR4, CD3G, ALDH1A1, FEZ1, PLAUR, SFRP2, PDZD4, TMC5, COL17A1, KRT6B, SH2D1B, MYC, ACTB, BPIFB1, CPA5, NLRP12, FABP5, SMIM43, TNIP3

Column: pcbi.1010761.s009.xlsx-Epi_GEMs-V16
Genes (41): C11orf96, SAA2, SNCG, NMUR1, DKK1, GPR27, GPR171, HSPA1B, CTHRC1, SNAI2, CENPF, KLRC4, CTSV, SLPI, RPL7, C19orf33, AKR1C1, OLIG1, PHLDA1, BCAM, SMIM43, ZNF80, DLEU7, CEACAM5, CREBBP, APOBEC3A, TXNRD1, TMPRSS6, CALML5, TESPA1, JAKMIP1, KRT14, CHRNA1, RPS3A, HMGB2, NLRP12, KLK8, IL12RB1, LYPD2, SDCBP2, CPA5

Column: pcbi.1010761.s009.xlsx-Epi_GEMs-V17
Genes (47): APLN, CLDN7, UBASH3A, MLC1, KRT18, PROK2, TXNRD1, LGALS7B, CD24, PADI4, VCAM1, INSL3, CXCL17, EPCAM, TMPRSS11D, SH2D1A, TNNT1, EMP1, CMPK2, ACTC1, SULF1, COXFA4L2, FABP5, ACTL8, HELLS, CD244, MT2A, KRT14, SAA2, ODAPH, CD33, MMP1, TIMD4, HDC, S100A2, TCAP, CCN2, SLN, LGR6, S100A7, PLAC8, CDK1, SLAMF6, CLEC4D, SLC20A1, CD22, MUC4

Column: pcbi.1010761.s009.xlsx-Epi_GEMs-V18
Genes (45): MUC1, FXYD1, CDCA7, IFNG, MMP10, SERPINB5, LUM, THEMIS, CCL4L2, TSPAN7, NEFL, CDKN1A, ACKR4, DRC2, CDC20, PRKACB, TACC3, GPR15LG, SPINK5, NIBAN2, PDCD1, SERPINH1, ICOS, CLMN, NMB, CHIT1, KIR2DL1, ELF3, RNASE7, NFE2, SPRR2D, COXFA4L2, KRT17, CCNB1, CCNB2, RAB39B, FBLN1, FCN1, CLIC5, RGS1, PROK2, CSTA, TMEM40, ACTL8, SPRR2E

Column: pcbi.1010761.s009.xlsx-Epi_GEMs-V19
Genes (42): CLCA2, TCIM, KRT14, VCAN, COL11A1, KRT1, IL24, KRT7, SPRR2D, PDZK1IP1, SPRR2A, OXNAD1, COXFA4L3, TIMD4, SARDH, LASP1NB, AQP3, FOSB, MSMB, LIN7A, SLITRK4, FCGR1A, KIF20B, TFPI2, CD52, PDPN, CMTM4, PGD, MGST1, CCL3L3, COA6, PI3, INSL3, AMZ1, COL8A1, TWIST2, KRT8, TIMP2, PERP, CCNB2, CDK12, ADH7

Column: pcbi.1010761.s009.xlsx-Epi_GEMs-V20
Genes (46): TACSTD2, ATAD2, BHLHE40, H2AZ1, SPRR3, FOLR3, C20orf204, ADHFE1, MAD2L1, GPR15LG, TFEC, RIPOR2, FPR2, SOX2, UBASH3A, NEFL, PDZD4, SAP25, CLCA4, G0S2, MME, DCUN1D1, FCAR, NDRG2, S100A9, KIR2DL4, UBE2S, ELF3, MMP2, CPA3, FXYD3, FCER1A, SAT1, ACTN1, MMP13, TPSAB1, SULT1B1, C12orf42, CAV1, CTSG, SAA1, RHCG, TXNRD1, PDZK1IP1, RAMP1, ANGPTL4

Column: pcbi.1010761.s009.xlsx-Epi_GEMs-V21
Genes (43): S100A8, LEF1, RNF39, MYL2, PCNA, HSPG2, VCAN, MMP10, AP1S2, RND3, CXCR5, BNIP3, KRT6A, SH2D2A, MKI67, ERO1A, IL32, NMB, CP, UBE2S, IER5, CXCL3, HSPA1A, CYP1B1, RGL4, KCNE3, TCF4, RORA, PDGFRB, HILPDA, CDKN2A, SBSN, CYSRT1, DSC3, VNN1, GRAP2, JAG2, ISG15, IL22, AKR1B10, EMP2, ACTA1, COL17A1

Column: pcbi.1010761.s009.xlsx-Epi_GEMs-V22
Genes (43): SERPINB3, JSRP1, GIMAP7, KCTD12, KREMEN2, TMEM71, CKAP2, CLDN7, LRRK2, OTOA, TSPAN32, IGFBP7, TNFRSF25, PCLAF, SPRR3, STMN1, SLC16A3, HEPHL1, ITM2A, IL2RB, KRT23, FCN1, RPS27, ITGAE, SOX2, RARRES2, LMNA, SRGN, ACE, COL1A1, BANK1, MALL, B3GAT1, SERPINF1, MAGEE1, ITGB8, RHCG, CXCL14, PSME4, SLCO2A1, ACTL8, SPARCL1, RGS1

Column: pcbi.1010761.s009.xlsx-Epi_GEMs-V23
Genes (42): TNNT1, SPARC, RNF157, ANXA1, SHISA2, P2RY10, OSCAR, KLRK1, GZMB, STC2, NFKBIA, ITGB6, KRT16, SPRR2A, TAGAP, SLAMF1, GEM, KRT75, RARRES1, IFI6, PTMA, CXCL8, CAV1, GJB2, SLITRK4, LAG3, AGR3, DSG3, KPNA6, MAD2L1, CXCR5, FCAR, CXCL14, ISG20, SFRP2, NTRK2, RETN, SLC6A14, ATM, PTTG1, KLK11, LGALS7B

Column: pcbi.1010761.s009.xlsx-Epi_GEMs-V24
Genes (42): CEACAM5, NBL1, SBK1, CLEC12A, CRTAM, MSLN, LRP3, MT1E, SCML4, TRIB3, TUBB2A, KPNA2, PDLIM4, ZBTB16, TM4SF1, CCNB2, TNFRSF18, APOBEC3A, FGF4, SPP1, SLA2, GPR15LG, ICOS, PFN2, SPRR3, IL11, TSPAN4, SERPINF1, KLF4, FAP, KRT86, ATP1B3, GNG2, IFI6, KRT23, KRT16, SNAI2, MAGEH1, CRABP2, COXFA4L2, GPR27, TUBB

Column: pcbi.1010761.s009.xlsx-Epi_GEMs-V25
Genes (45): KRT16, TINAGL1, NRGN, EHF, TIMP3, CCR6, FASLG, PLXNB2, SAMD9, LCN2, CXCR2, CLDN7, RDH10, MT2A, ASS1, ITGB4, IPCEF1, KLK6, RFESD, MX1, TNFAIP6, C11orf21, LGALS3, CKS2, KREMEN2, TUBA1C, SAT1, XBP1, JUP, NNMT, VEGFA, H2AX, AKAP10, CAV1, OXNAD1, CD5, BATF, TLR8, CD69, COL8A1, SPRR2A, CALD1, IGFBP2, DUOX2, CR1

Column: pcbi.1010761.s009.xlsx-Epi_GEMs-V26
Genes (41): FCRL1, CLDN4, CA2, C11orf96, MT2A, KCNMA1, POLR2A, ABCD2, PAK1, SLC2A3, CTSS, IL1RN, SAA1, CENPW, HMGB2, DUSP4, TNFRSF18, CEP250, S100A7, CYSRT1, ITGA9, TNFSF10, TMPRSS11D, SPON2, ELF3, DSC3, CD74, OGFRL1, VCAM1, LCE3D, PRKCB, PIF1, NMB, SIT1, PLAU, NIBAN3, ERO1A, DUOX2, CD79B, S100A16, EPB42

Column: pcbi.1010761.s009.xlsx-Epi_GEMs-V27
Genes (43): CRCT1, UCHL1, CLDN10, VSIG4, LDLRAD4, GREM1, SEMA3C, OLIG1, CTSG, KCNMA1, IL36G, RCN3, RRM2, WNT2, CFD, ADAM15, BCL2A1, MAP1B, ELF3, CD300E, UGCG, SERPINE2, SIDT1, FAM110D, LCN2, TNNC1, GGT5, FXYD6, HSPB1, GPR18, ACTL8, RTKN2, CD14, HASPIN, YBX3, CCL5, ATXN1L, ADIRF, MMP10, KLK8, CD200R1, MUC4, KRT13

Column: pcbi.1010761.s009.xlsx-Epi_GEMs-V28
Genes (47): ANXA3, PLXNB2, SNCG, EMP2, TMPRSS11D, PTGER2, METTL8, IFI6, KCNE3, CDC42EP4, TIPE1, ASAH1, KDM2A, IVL, ZNF708, S1PR5, CLNK, FCMR, SERPINE2, TOP2A, CORO1C, ST8SIA1, SAP25, DIRAS3, THBS2, KRT23, GFI1, H2AC6, DEFB4A, INSL3, MUC4, KRT15, FN1, COL10A1, LCN2, FABP5, MSC, SORT1, GNLY, DCUN1D1, TPM2, MYL9, CD5, GOLGA8Q, CD2, S100A9, KRT6A

Column: pcbi.1010761.s009.xlsx-Epi_GEMs-V29
Genes (44): CCR5, VCAN, CDK11A, DTHD1, GABRP, LAG3, CPVL, GPC3, PDP1, LTB, CTSW, CPA3, TUBB4B, ISG15, ABHD17A, SULT2B1, ATP2A3, POSTN, ABCD2, DSC3, S100P, STATH, CD28, VSTM1, CTHRC1, SCEL, SELENOP, INHBA, REC8, ARHGAP11B, CSF3R, AREG, MYC, IFITM3, APOE, RAMP1, QSOX1, ANXA3, NOSTRIN, ABAT, LAX1, IGFL2, DST, WARS1

Column: pcbi.1010761.s009.xlsx-Epi_GEMs-V30
Genes (42): CISH, NCOR2, LMNB1, ADM, MDK, MAL2, TKTL1, SLC6A14, LGALS7, CCDC80, SPRR2E, TPM2, ZGLP1, EPHA2, SCT, SELENOM, CPE, JAKMIP1, CKB, NEDD1, PTN, FAM25A, IL2, KIF13A, CXorf65, P2RY8, GPR18, GJA1, MAL, USP25, NPDC1, PTPN12, NPC2, OPRM1, SDCBP2, B3GNT5, DST, ITGAM, SPRR2F, IGFBP5, KRT6A, WNT5A

Column: pcbi.1010761.s009.xlsx-Epi_GEMs-V31
Genes (42): ZNF773, KRT17, GZMK, KRT13, TLE4, FTH1, LILRA4, CHRNA1, CPA3, IFI6, PDZK1IP1, F3, JUP, FABP5, SOX9, MIS18BP1, EMP1, TNFRSF12A, LGALS7B, CLDN1, ENPEP, TMPRSS2, PTN, ISG15, GPNMB, ZNF683, NLRP12, HAL, NPEPPS, MME, CKB, ALDH1A1, LY6D, CSRP2, BLVRB, C11orf96, TNNT1, SAMD9, FDCSP, SLAMF6, IFI44L, ACTN1

Column: pcbi.1010761.s009.xlsx-Epi_GEMs-V32
Genes (43): XCL1, ISG15, ATP8A1, SWSAP1, TNFRSF11B, DENND6B, KLRG1, KRT19, HELB, COL17A1, TMEM40, MNDA, CCL20, EMP1, CEBPD, FMOD, MAL2, NTS, RNF39, APOE, LPL, TINAGL1, BTLA, SAA1, SOD2, DUSP2, CDKN2D, COMP, SOX2, GAS6, MS4A2, LAG3, TF, UBE2Q1, KREMEN2, SMIM43, XCL2, IL6ST, CRCT1, ATP1B1, PTHLH, CSF2, PGF

Column: pcbi.1010761.s009.xlsx-Epi_GEMs-V33
Genes (43): ICOS, VIRMA, SAA1, RHOBTB3, ITGA6, PLAT, EPCAM, KIF21B, CPNE7, TNFSF14, AMTN, TUBA1C, B3GNT5, TSPAN13, PAPPA, IFIT3, DPF3, SARDH, CD22, SOSTDC1, H1-0, HES4, LGALS3BP, CD24, CHCHD6, CD248, SPRR2A, TMPRSS11E, S100A7, IER5, H2AZ1, DPP4, CLNK, ALDH1A1, H2AC6, H1-2, MDK, GPR171, IL2, PSCA, MS4A1, EPS8L1, TSHZ2

Column: pcbi.1010761.s009.xlsx-Epi_GEMs-V34
Genes (45): SPRR3, SUPT3H, RPL3, HDAC7, HAS2, MXD1, IL13RA1, SLC18A2, IER3, LY9, KLHL24, GPC3, S1PR5, CCL4, DCN, HSPA2, SNCA, GAS1, HSP90AA1, TSPAN1, CLDN7, MUC16, CD59, NDRG2, TNFRSF18, P2RY11, ID2, EPB42, BEX3, ATP11B, FAM177B, CCL4L2, SYTL2, ANXA1, KIF22, CLEC4C, TUBA1B, GOLGB1, COL17A1, HP, CA11, CXCL10, TF, KBTBD11, IL32

Column: pcbi.1010761.s009.xlsx-Epi_GEMs-V35
Genes (40): PRRX1, DBF4, PPIF, ABAT, PTPRO, SMC1A, CSTB, SAA2, TPD52, EPHA2, SAXO6, LYPD3, SMIM14, TLR10, HOXB2, KRT81, CRYAB, CAVIN3, S100A7, MPZL2, H2AZ1, WNT5A, LAYN, CCDC152, CMTM2, TTN, FAM3D, SPRR2E, PASK, NIBAN2, NFE2L3, LGALS1, TSPAN1, CCL5, CD68, DUSP10, CD2, RBP7, PAX5, KRT6A

Column: pcbi.1010761.s009.xlsx-Epi_GEMs-V36
Genes (47): UCHL1, LYN, ADTRP, HAVCR2, SH3YL1, CTSV, S100A4, HILPDA, CCDC14, CLCA4, PCYT2, CRCT1, APOBEC3A, ALDH3A1, ANXA1, VIPR2, CDKN2C, S100A14, DENND1C, RPS29, IRAK1, KIF13A, LGALS3BP, CNR2, CRIP2, PFN2, CST1, KRT14, MYO6, PSCA, NFAM1, NCR1, KRT78, SH2D2A, FTL, ELF3, SERP2, P2RY10, TMEM40, IL7R, MAP1A, TPM2, IL17A, COL1A2, UTS2, S100A8, LRRC25

Column: pcbi.1010761.s009.xlsx-Epi_GEMs-V37
Genes (46): PFN2, GNG8, H2BC11, GPR34, VNN2, TSC22D1, GADD45B, RNF44, GJB6, LAYN, KLHL24, ZNF80, CCDC57, PRF1, KRT1, S100A12, IL1B, GNA15, ENO2, P2RY8, PPP1R16B, ADRB2, TNFRSF4, SAA1, CD5, PLXNC1, KRT6B, NPPC, ATP1A3, RAB37, GCLC, UGDH, PGLYRP2, TMPRSS11B, ECM1, TIMD4, CP, SAT1, NUSAP1, POSTN, GPA33, SERINC2, PSCA, GAPDH, DMKN, ITGB6

Column: pcbi.1010761.s009.xlsx-Epi_GEMs-V38
Genes (40): BANK1, TTN, MAP1B, SERPINB5, DUSP16, DUSP23, RNF125, CMTM2, CHST13, F3, KRT81, RAB9A, PPP1R14B, TK1, GPX2, NSG1, LMO7, FDCSP, ITGB6, SFXN5, RBM47, ZNF677, GPR155, CCL11, MAL2, KIR3DL2, ARID1A, IGF2, ANKH, TGM1, PITX1, LGALS7B, H2AC6, CD8A, LYPD3, CXCL10, CKS2, GBP1, KRT75, ALDH2

Column: pcbi.1010761.s009.xlsx-Epi_GEMs-V39
Genes (40): WARS1, CD300LF, ACKR4, SLA2, SERPINB13, TMPRSS11B, CKB, EPHA2, SLC24A4, PTGES, TNFRSF9, URI1, G2E3, CCDC141, FGFBP1, SARDH, CYP24A1, CEACAM5, H2AC6, BCAM, DES, HSP90AA1, ATP11B, TYMS, DUSP1, AKTIP, TPD52, NTRK2, TNFRSF13C, FGFR1, WFDC1, C19orf33, PSAP, ZNF273, CD40LG, TPPP3, SIRPA, CTSL, PRSS57, PIP

Column: pcbi.1010761.s009.xlsx-Epi_GEMs-V40
Genes (42): H2AC20, FGFBP1, PYHIN1, CR1, HAS1, SPRR2D, TNFRSF12A, MARCO, OAS1, UBE2G2, NFIB, BCL2A1, GJA1, SLC25A45, CLIC5, F3, RARRES1, CD19, KRT80, HK2, LAMC2, HSP90AA1, ZAP70, ENPEP, FOXP3, KRT8, DISC1, SCG5, CCR7, SERPINE2, NQO1, NCOA4, CDC42EP3, MMP7, ZNF671, PASK, NIBAN2, CD200R1, ZNF324, FBLN2, SESN3, MAL2

Column: pcbi.1010761.s009.xlsx-Epi_GEMs-V41
Genes (44): DMKN, CDK13, DUSP16, GPNMB, PLAU, BDP1, PAPPA, HES1, JUP, TMT1A, TESPA1, BIRC5, S100A6, PFN2, DUSP5, CALML3, IL24, BRSK1, LILRB4, KRT5, SAP30, S100A7, PI3, CLU, DPEP2, CXCL13, TIPARP, MFGE8, LILRA6, LYPD3, IL2RA, LOXL2, GADD45B, CRYAB, CD28, EOMES, GIMAP6, IGSF6, DUSP10, H1-2, CENPW, PCNA, ACTG2, FSCN1

Column: pcbi.1010761.s009.xlsx-Epi_GEMs-V42
Genes (44): USP22, CXCR3, ITM2A, CAVIN3, GEM, LAMB3, C12orf75, PRSS27, TMEM40, CNFN, SPRR2D, FOS, RAI14, SHISA2, CELA1, CFH, NCOR2, SPRR2B, GSTA1, LAPTM4A, VPREB3, DSC2, MPEG1, APOBEC3D, IL2, PNP, MUC4, MAGEH1, TRIM46, PTN, TNFSF10, LPCAT2, CCDC170, CDKN3, TPPP3, GJB2, LMCD1, FUT8, SPRR1B, TCF4, KCNE4, REC8, H1-2, ZNF688

Column: pcbi.1010761.s009.xlsx-Epi_GEMs-V43
Genes (43): CTSV, CTSC, ALDH2, IGFBP4, ITGA1, B4GALT1, ADAP2, CSTA, ERO1A, HPGDS, MYBL1, SPHK1, CD22, CYSRT1, NLRC4, ZBTB32, TUBA1A, MKNK2, KLRD1, CD27, REL, CCDC18, TF, PTTG1, PLAUR, RPS29, PLEKHB1, PTHLH, GFI1, CEACAM6, ATP1B1, PLEKHA1, GIMAP5, DUOXA2, SERINC2, LTF, AKAP5, KLK10, TNFSF15, CD3G, MMP3, LAMP3, SDR16C5

Column: pcbi.1010761.s009.xlsx-Epi_GEMs-V44
Genes (45): IKZF3, GATA3, CBX7, IVL, KLHL24, IL9R, CKLF, AREG, COX7A1, MCRIP2, SELENOM, MED13L, KRT6A, GRN, DMXL2, CD96, HSPA1A, CXADR, THY1, PMEPA1, VNN2, SMIM5, IDO1, SAA1, FST, CST1, S100A12, DUSP1, EGR1, NCAM1, SIRPG, EPS8, CCR4, FGD4, CCND1, AKR1B10, IL36G, PRXL2A, GZMM, H4C3, C19orf33, CSTB, PPM1K, RNF39, TPRN

Column: pcbi.1010761.s009.xlsx-Epi_GEMs-V45
Genes (41): ZNF540, TYMP, CXCL3, RHOV, KRT6C, NECTIN4, XCL1, TUBB4B, SPP1, STAT6, PTPN22, FSTL1, SERPINB7, CTSK, PIM2, MATK, IGFBP7, ITM2A, MEFV, SERPINB3, DUOXA2, DKK3, GZMH, FCMR, IL13RA2, ITPRIPL1, PPP1R14B, PRSS27, CAVIN1, SYNE2, LAMB3, SPRR2G, STMN1, MAP1LC3A, OPRM1, PIP, CNTRL, NR4A1, HK3, CALML5, PRKCQ

Column: pcbi.1010761.s009.xlsx-Epi_GEMs-V46
Genes (43): IL9R, SOD2, AFAP1L2, S100A11, RHOV, TNFRSF25, SHD, KREMEN2, ADIRF, EPCIP, CALML5, XIAP, ZBTB16, SIT1, SPRR2F, PARP8, BTG2, TNNT1, KRT23, CRYAB, ACOT7, IFITM1, GNG7, TRIM59, COL4A1, TNFAIP2, CLU, GZMA, TMEM200A, DMKN, PARD6B, NAP1L2, ITGA6, DRC2, JUN, IL1RN, RFESD, SERPINH1, TSC22D1, GZMB, SFRP2, FBLN1, MSR1

Column: pcbi.1010761.s009.xlsx-Epi_GEMs-V47
Genes (41): PATL2, PADI2, CD24, SOX9, IRF2BP2, TDO2, IGFBP5, ANKRD36C, ITGA6, EGFL6, CD40LG, IKZF3, NFATC2IP, TGM1, PCED1B, EPCAM, SOD2, SPINK6, FBLN7, CDC42EP4, FPR3, KLHL24, FKBP4, NCR3, PKIG, MYLIP, VMO1, SBSN, RPS3A, CAVIN1, MYO6, SULT2B1, TTC21A, TUBA1C, ZDHHC1, PADI4, AK5, APOL2, PLAT, TMEM156, SOX4

Column: pcbi.1010761.s009.xlsx-Epi_GEMs-V48
Genes (41): GRHL1, CSTA, TMEM144, VCAM1, CLEC5A, RNF125, CDYL2, KLRD1, TM4SF1, RNASE2, MTMR11, ID1, S100P, GEM, AKR1C1, COL1A1, CXCR2, COL17A1, VMO1, DSG3, HCFC1, TMPRSS11A, SCLT1, RASGRP1, BTN3A1, HAS1, ATOSA, GCLC, FCER1G, PMAIP1, PCNA, TRAT1, THEMIS, CAPG, P2RY8, IFITM3, RTKN2, PRF1, PRSS23, TBC1D4, TOX

Column: pcbi.1010761.s009.xlsx-Epi_GEMs-V49
Genes (42): SAMD3, KRT14, MTSS1, SYNE2, STAT4, DENND2C, ANKS1B, GZMK, HCAR3, IL36G, FTL, PDGFA, DTHD1, TMIGD2, DAPK2, YBX3, PPP1R14B, ALDH1A1, SELENOM, OAS1, CSRP2, B3GNT5, FRZB, ADAMTS2, MSMB, CLDN1, CYP24A1, MYLK, ASGR2, OAS2, TENT5C, HOXB4, IGFBP2, EMILIN2, LMO7, ABHD2, GUCY1A1, HES4, KLK5, GSTM3, CXCL14, SPINT1

Column: pcbi.1010761.s009.xlsx-Epi_GEMs-V50
Genes (49): RHOB, SRPX, SHD, PLXDC1, ZNF101, PPIF, CENPL, PDLIM4, BANK1, DUSP5, SYNE2, ATM, HGS, IFI27, RNF39, S100P, SDC1, MYOM2, ZNF562, UNC119, COL5A2, IL1B, RBP1, TSPAN32, FABP5, HNMT, CSF2RA, LAIR2, VNN2, GABRP, ITGA1, PPP1R12B, FAM162B, PRDX1, TMEM245, HASPIN, GCNT4, STC2, CHST15, SMIM43, IFNG, SP140, CXCL8, KLF5, CXCL13, F13A1, SMIM22, TK1, RPL3

Column: pcbi.1010761.s009.xlsx-Epi_GEMs-V51
Genes (42): ZCCHC18, ANKRD37, DHRS3, COL11A1, CLDN3, GUCY1A1, IFNG, RASGRP4, BIRC3, AGFG2, NUP107, ZNF813, ZNRF1, MYC, CLIC3, GZMA, FASLG, TPD52, CPNE7, ITGA2, TSPAN1, POLG2, MAL2, PHACTR4, PDK4, COL7A1, PTMA, TGFBI, APOLD1, CST3, THBS2, UTS2, NFE2L3, PTN, IFITM10, DSP, FXYD6, SAT1, CLDN4, LRRC2, RGS4, C1QA

Column: pcbi.1010761.s009.xlsx-Epi_GEMs-V52
Genes (41): TCL1A, TBX21, GJA1, TIGIT, GPR162, GJB2, CLDN4, DPP4, MCM7, ACTB, ZNF227, SULF1, CALML5, KLK10, ACTG2, EHF, PPM1N, APP, CXCL2, FASLG, CHI3L1, PIM2, IFITM10, CXCR6, SOD2, GNG4, GATA3, RASGRP1, PDLIM1, NTRK2, KLRC1, ALDH1A3, SERPINB2, CDKN2D, GZMH, FCGR2A, TXNIP, FPR2, H1-4, CYBB, CTSV

Column: pcbi.1010761.s009.xlsx-Epi_GEMs-V53
Genes (45): MT1X, CD27, TMPRSS6, RNF144B, MCM7, SCML4, MX1, EMP2, KRT86, RPS27, CYP24A1, CCR4, SCPEP1, MRC1, BCL11A, WAPL, INHBA, KLRC2, MXD1, MDM2, JAG1, APOE, ETV1, HNRNPUL2, CD300E, CSF1R, BEX3, GNG8, RND3, MZB1, FNDC3B, RPL23A, RPL3, GNLY, ACOT7, CHI3L2, SNAI2, SPRR2E, CCL20, GPR35, DKK3, C1QB, FCRL2, CD2, COL12A1

Column: pcbi.1010761.s009.xlsx-Epi_GEMs-V54
Genes (40): NCCRP1, ADAM28, TM4SF1, MYLK, CEMIP, LIN7A, SPRR2F, SGSM1, PRXL2A, APOBEC3G, NDE1, DUSP5, DSP, CSAD, PRSS8, GSTA1, SPHK1, MX1, SLC27A2, SRPX, PPIAL4G, EXOC3, S100A11, TMEM71, AREG, MMP1, SOX4, EPCAM, FAM43A, PRSS22, ANXA1, CARNS1, DAAM1, SUGP2, PCSK1N, RNASE7, CDA, ANPEP, KCNMA1, ITGB4

Column: pcbi.1010761.s009.xlsx-Epi_GEMs-V55
Genes (41): CD59, PAGE2, PDLIM1, KLRC1, SIGLEC1, TXK, RLN1, ADIRF, VCAN, TOGARAM2, KRT19, IFIT1, CXCL10, TFRC, MKI67, NCOR2, RHOB, WFDC2, PRAM1, CLDN1, H1-3, THBS2, NTRK2, H2BC5, KRT14, TNRC6A, PLTP, GPRC5A, SIRPB1, SMIM43, GRAP2, MUC4, EPCAM, FSCN1, VSIG1, COL6A1, SSTR3, GPX1, ADGRF1, PRXL2A, GSTA1

Column: pcbi.1010761.s009.xlsx-Epi_GEMs-V56
Genes (45): COA6, BGN, B3GNT5, UTS2, SAMD3, NTRK2, CNFN, DST, FRMD8, PDCD1, CXCR6, LAMC1, LRRC2, MS4A7, RDH10, KLK5, IFITM10, TSPAN7, CD28, CLDN10, PDLIM3, TNFSF14, PDE6B, ATF3, AQP9, AIF1, TWIST2, TAFA2, MNT, ADIRF, KRT6B, NQO1, CD200R1, GADD45A, SECTM1, MATK, CXCL17, MMP1, PKIB, SPTBN1, COXFA4L2, ICAM1, APOBEC3D, PDPN, GPR55

Column: pcbi.1010761.s009.xlsx-Epi_GEMs-V57
Genes (40): APOA1, ADM, TMPRSS11A, HTRA3, PIGR, MYLK, OASL, TNNC1, GPBAR1, CSTF2T, NIBAN2, SRGAP2B, TIMP1, CCDC80, GCLM, LAMC2, TYMS, GPR15LG, UGCG, RDH11, RASGRP1, CPNE7, GPX1, IGFBP2, AHNAK2, KLF7, TRAF5, TGM2, H4C3, DRC2, MXRA8, S100A16, ID3, MPZL2, BATF, NOTCH4, CLEC4C, CLEC4E, IFIT1, PDZK1IP1

Column: pcbi.1010761.s009.xlsx-Epi_GEMs-V58
Genes (40): RNF125, SLC16A6, CRISPLD2, LTB, CP, CCNG2, HSPA1A, TTN, TUBD1, C5AR1, FAM25A, ALDH3A1, GAPDH, WFDC2, IER2, TPPP3, PAX5, IFI44L, GJA4, SPINT2, MYO6, GATA3, SOX2, TNFSF10, PERP, CLIC3, EOMES, FSD1, ATP2B1, SERINC2, CRABP2, KLRB1, PRRC2A, DTHD1, PCOLCE, CDC20, NDRG2, INKA2, MT1X, MCM5

Column: pcbi.1010761.s009.xlsx-Epi_GEMs-V59
Genes (41): LYZ, IGFL2, LTF, PI3, PTCRA, GPRC5A, ID2, TK1, FTH1, SRGAP2C, CLIC3, ANXA1, PADI4, ELF3, TMEM156, ADGRF1, NTS, LUM, TINAGL1, ORMDL3, ZNF665, FKBP4, CTHRC1, STEAP1, CR1, ARHGAP29, RGS9, IL2RB, PRSS22, MRGPRF, PTPN22, RAB1B, CYP24A1, GJB2, TMEM200A, FAM3D, MT2A, TTC16, AOPEP, SFN, BRICD5

Column: pcbi.1010761.s009.xlsx-Epi_GEMs-V60
Genes (47): CNR2, DUOXA2, GPR65, KCNJ2, SMIM43, GSTP1, DAPL1, COL1A1, MEST, TOX, MCM5, S100A14, HS3ST3B1, CEACAM6, S1PR5, FAM111A, TAGAP, CLDN3, NCCRP1, GPX2, THEMIS, PFN2, BCAS4, CEBPB, FPR1, IL26, DKK3, SMPD3, ITK, MASP1, PDLIM4, RCN3, REL, SNCG, NKG7, LAMA3, FAIM2, P4HA2, GAPDH, IFI6, VSIG1, UBA1, DDIT4, HSPA2, ELL2, CYSRT1, CFP

Column: pcbi.1010761.s009.xlsx-Epi_GEMs-V61
Genes (41): EPB42, LOXL2, ANGPT2, H2AC25, LUM, LY6K, PYGL, SPINT1, CD8B, C12orf42, CCL4, CSTB, SERP2, PFN2, RGS18, BEX3, PAK1, PASK, MPHOSPH9, PRKCQ, FABP5, CHD3, FCRL3, APC, C12orf75, ASS1, CRCT1, CDH11, SYNGR1, CCR5, ACKR1, ACTA1, PDLIM1, FOSB, SDCBP2, MEST, CYP27A1, MT1E, HSP90AA1, NPC2, RGS1

Column: pcbi.1010761.s009.xlsx-Epi_GEMs-V62
Genes (45): DAB2, ZNF292, EMP1, CEBPB, UGCG, SH2D1A, NTRK1, KLK11, CPNE7, CXADR, UCHL1, H2AC25, CCR4, KRT14, MASP1, CTSB, TXK, INHBA, TLR2, SORL1, TNFAIP2, SLC36A1, ABCB1, LAIR2, IER3, KIR2DL4, DHRS9, ANKRD36C, RASGRP1, SLC2A1, NRG1, GCHFR, SERPINE1, TSC22D1, ADAMDEC1, FANK1, SF3A1, HSPH1, IL1B, ACOT7, MT1E, ABCA4, HP, NEXN, SLC25A45

Column: pcbi.1010761.s009.xlsx-Epi_GEMs-V63
Genes (45): H2BC21, SESN3, ISG20, CSTA, BICC1, EOMES, SLC25A37, PTHLH, NIBAN2, GNA15, UBE2S, NFATC2, KREMEN2, NCF2, CDA, PNMA5, GRK5, RNASE7, PLAAT2, PTMA, SNAI3, KRT15, COL3A1, TGM1, NCCRP1, C2orf69, RXRA, TWIST2, PIK3CA, ICAM1, CCL4, VAV1, AKR1C2, ADAMTS2, KLF4, TMEM244, IFIT3, GJB6, KIF20B, LYPD2, NKG7, PCNA, BTLA, SPINK6, TUBB4B

Column: pcbi.1010761.s009.xlsx-Epi_GEMs-V64
Genes (47): ZG16B, PROK2, KRT14, C6orf132, ETV1, DSC2, CLU, LGALS9B, RXRA, LIMA1, CD9, WIPF3, DKK1, EGR1, GCHFR, FTL, FGFBP3, TNFSF4, AOPEP, ASS1, HSPA1A, APCDD1, GFI1, MEGF9, GCLC, DEGS2, TLNRD1, UTF1, IL17A, PDPN, SCAF4, TENT5C, ATP8B2, ZBTB43, H2BC21, PRKCA, ISG20, KLK11, TMPRSS11D, CD79B, TNFRSF17, TREM2, CTSB, CSF1, SDC4, WARS1, JAKMIP1

Column: pcbi.1010761.s009.xlsx-Epi_GEMs-V65
Genes (46): MPZL2, PLK2, DTHD1, SFN, TSHZ2, SH2D1A, ABCC10, PGAP1, A2ML1, MGST2, MCM7, RIPOR2, PRSS27, C19orf33, RNF39, RUNX3, NFKBIA, MXRA8, UBE2C, IL2RB, TCL1A, HEXIM1, SPAG9, SCT, SDC2, ARL4C, EPCAM, PILRB, FMOD, ACSL6, GAS7, SMIM14, COL6A3, ACTC1, GEM, IL2, CD40LG, PBXIP1, BIRC5, C1orf162, ICAM1, PDGFD, TUBA1B, MUC16, DKK1, SPI1

Column: pcbi.1010761.s009.xlsx-Epi_GEMs-V66
Genes (45): SUSD6, PAPPA, INAFM2, SELENOP, BCL2A1, ID2, ZNF101, CLDN3, BLVRB, KLRB1, CD8A, NCCRP1, RAB27B, CARNS1, EGFL7, BICC1, UBXN11, TCOF1, AQP3, CLDN1, APP, ARRDC5, SEMA6A, CD6, TRIB1, PHLDA2, PAEP, IL13RA2, MGST1, RGL4, ITGB4, CCL21, MYC, MAP1B, KLK11, MLLT3, LOXL1, DNAJB1, GIMAP7, CXCL2, CR2, AGAP2, CTSC, DGAT2, JSRP1

Column: pcbi.1010761.s009.xlsx-Epi_GEMs-V67
Genes (42): SERINC2, ALDOC, GCHFR, CD68, CKS2, TENT4B, SOD2, CES1, GJB2, SIRPG, CD7, CD302, KCNK5, CHN1, ZBTB20, NECTIN4, RAB37, UPP1, FOS, KRT7, MX2, CSTB, VPS36, SELL, PRSS8, PDLIM4, ANXA1, CD74, G0S2, CNN3, CTSW, ZNF80, ELAPOR1, IL2, CD96, TIFA, H1-2, BNIP3, KIF21B, REC8, SSTR3, LAMA3

Column: pcbi.1010761.s009.xlsx-Epi_GEMs-V68
Genes (42): SERPINB5, NAIP, LRRC2, CKAP4, TMEM120B, SNAI2, NIBAN2, DHRS3, FRYL, TBCD, KRT6A, FBN1, CD163, ECM1, MCOLN2, SPINK2, PRSS8, CLIC3, SAA2, SPINT1, CTSD, SERPINB7, BNIP3L, LAX1, H2AC25, CD59, ANKRD22, ANKRD44, TMEM244, MX1, GEM, PAQR6, SLC27A2, TXNRD1, MCM3, CCR7, PDZK1IP1, LYNX1, AGR2, DDIT4, H2AZ1, PAXBP1

Column: pcbi.1010761.s009.xlsx-Epi_GEMs-V69
Genes (40): CALML3, INPP4B, WDFY3, LGALS3BP, STC2, CD226, GAPDH, CD79B, LILRA5, DUSP1, NRP2, ZG16B, SVIL, TNK2, ALDH1A1, PHLDA2, GPM6B, AMDHD2, BEX3, NECTIN4, C6orf132, PDE3B, ZNF80, NPPC, HSPA1B, SPINK6, TYMS, H2BC11, RRM2, MFAP2, CLDN10, ITGA1, CCDC88A, OXR1, KRT1, PCBP3, LGALS7, TTC9, MMP13, KRT16

Column: pcbi.1010761.s009.xlsx-Epi_GEMs-V70
Genes (45): RHOV, HOXB2, PTGER2, C3, BAG3, ALPK1, HMGCS1, EMP2, RBP1, CDKN1A, LAMC2, CTSS, PROK2, APOBEC3D, PTPN22, IL36RN, SDR16C5, HSPB1, SDC1, GSTM3, S100A12, SPEN, GZMK, CNN3, MARCKS, MIDN, TOR1AIP2, MAD2L1, GASK1B, SERPINB4, LOXL2, SOD2, BRD9, GPR171, LGALS3BP, DEFB4A, TIMP1, FAM184B, MMP12, CDKN3, FGL2, PGLYRP2, KRT75, MAP1LC3A, CD7

Column: pcbi.1010761.s009.xlsx-Epi_GEMs-V71
Genes (43): PDGFRL, HSPH1, KRT14, RTKN2, RAB33A, YOD1, TUBA1A, MSMB, SOX2, RAB13, IGFBP5, ACTA2, NPDC1, ZNF101, GABRP, CTSC, IFI6, CLEC11A, CCR4, S100P, RPS3, CD28, ASS1, IER3, EGFL6, FSCN1, TGFBR1, MUCL1, CD3G, DHX30, ZNF257, TOR1AIP2, PDLIM1, LIMA1, ABCD2, NR4A1, CD300LB, SRD5A3, RNF157, SPINK5, CDKN1A, SAA1, IGFBP7

Column: pcbi.1010761.s009.xlsx-Epi_GEMs-V72
Genes (41): CLEC10A, ESR2, BPGM, LILRB2, AHNAK2, TMIGD2, ZNF683, SERTAD2, EHF, TESC, COA6, PTPN22, ITGAE, LGALS7, H2AC25, ACOX1, SMAGP, MT1G, DKK3, MCM5, ALDH1A1, SLAMF1, SQLE, PERP, TRIOBP, DAPL1, WFDC2, ZNF792, TNFSF8, JARID2, CTLA4, MTUS1, ACP3, TACSTD2, KRT19, STEAP2, ADIRF, APOBEC3A, SH2D1A, CCDC136, N4BP1

Column: pcbi.1010761.s009.xlsx-Epi_GEMs-V73
Genes (40): PTN, CD27, CFB, KRT78, FEZ1, SPNS3, MAP1B, GNA13, BHLHE40, CLDN14, CTSD, CYGB, CSTA, DDIT3, APOE, ASF1A, TDRD9, COL4A2, CLIC3, MYO1F, CTLA4, TM4SF1, GPRC5A, HSH2D, ODAPH, ZNF320, FTH1, NUPR1, SDR16C5, CD3G, TYMP, FKBP4, NTS, DPT, RAB11FIP1, UBXN2A, MED15, IFIT3, SERPINB5, SDC1

Column: pcbi.1010761.s009.xlsx-Epi_GEMs-V74
Genes (44): CD40LG, SAMD9, RHOB, LCN2, TK1, UPF3B, S100A12, APOBEC3H, TPM2, NPW, HPGD, NEFL, TNC, PRSS23, CSTA, HP, PTMA, NPC2, CREB5, GSN, CKLF, DERL3, C12orf42, HSPA2, NEU1, TNIP3, F8A3, CENPC, PDLIM3, SLC16A3, ATOSA, FIBIN, GNA15, ITGB8, THBS1, EP400, ACTN1, SMIM22, C19orf33, TNFSF14, PTN, LTA, AHR, CLDN1

Column: pcbi.1010761.s009.xlsx-Epi_GEMs-V75
Genes (42): C19orf38, FTH1, CA2, NCOA7, GAS6, VSIG4, N4BP1, SFN, KRT81, KIR2DL4, SH2D2A, CEACAM6, SSBP2, BFSP2, HCK, S100A6, SFRP2, ABLIM1, ITGB6, SERPING1, IGFBP6, CXCL1, ISLR, CX3CR1, SAT1, YPEL1, ISG15, PSCA, CENPM, LAX1, CDKN1A, KIAA0586, CISH, IL10, HES4, IKZF3, CCDC126, GZMM, KDM2A, LY6K, CTSS, CCN5

Column: pcbi.1010761.s009.xlsx-Epi_GEMs-V76
Genes (48): FXYD3, STK24, ECE1, LBH, EID3, GM2A, STAMBPL1, PRSS8, GLUL, NTRK1, CD8B, MYL1, LST1, RBM47, GCNT4, ZNF292, LGALS7B, KCNK12, MAP1LC3A, TNFRSF4, CDC42EP4, FOXP4, LY6D, SUSD6, RAMP1, CXCL17, TNFSF10, GAPDH, PRDM1, FCRL3, ENPEP, CEBPD, KRT6B, ADGRF5, CKB, CLCA2, ANKS1B, DRAXIN, GJA1, AKR1B10, PURB, TACSTD2, PPIC, MSRB1, TCOF1, TUBD1, BTG2, SULT2B1

Column: pcbi.1010761.s009.xlsx-Epi_GEMs-V77
Genes (43): SOD2, TNFRSF12A, SUN1, MAFF, PPIF, PELI3, DSG3, MGST1, ADIRF, CD1D, RBP7, RPS3, ISG15, CNFN, CSRP2, PCOLCE, KRT6B, KRT5, PITX1, SAT1, XCL1, CTSD, IVNS1ABP, SLCO4A1, PLTP, RIC3, APOBEC3H, CD55, ADTRP, SGMS2, RAB39B, GAB2, ZNF80, ZNF385A, ATF5, TMEM107, ICOS, CD96, SPATA13, CIMIP2B, WNT10A, S100A12, VNN2

Column: pcbi.1010761.s009.xlsx-Epi_GEMs-V78
Genes (47): CXCL5, GPCPD1, SMOC2, MPZL2, TPM1, GAPDH, RNF130, AHNAK2, KLK8, ZBP1, RPS29, ASGR1, KREMEN2, PRDM15, H2BC5, VSTM1, CD70, CDC42EP4, BTG2, LYPLAL1, SERPINB4, BEX5, UBASH3A, GALNT6, BASP1, CCDC186, CMPK2, GPR82, TDO2, GPA33, RASGRP1, CST6, GREM1, BHLHE40, EDN1, CXCL14, TRPS1, HES1, PRSS27, IRAK3, PILRB, CPE, SIGLEC14, AZGP1, RGL4, SERPINB5, SLC14A1

Column: pcbi.1010761.s009.xlsx-Epi_GEMs-V79
Genes (39): NXF1, CAV2, ANKS1B, KLF5, TACSTD2, HOPX, IFIT1, DNAJB1, CLEC4A, PLAU, PLAC8, SPNS3, GSN, TXNIP, ACTG2, SRD5A3, PCYT1A, S100A6, DSC3, EMP2, COL4A2, LMNB1, RPL3, PKN2, DRAXIN, LAMC2, KRT17, IL36RN, NFE2, BRD3, SPRR1B, BST1, TNFSF14, CXCL8, CCDC180, RRAS2, CXCR5, IFI44, COL5A3

Column: pcbi.1010761.s009.xlsx-Epi_GEMs-V80
Genes (47): SRGN, CNFN, LGALS2, P4HA1, IGFBP6, STEAP4, PRXL2A, KRT16, MSMB, HAS1, GPR160, APOL1, SAT1, KIF22, KRT13, WWTR1, CA2, FGFBP1, TMEM244, CEACAM5, TMEM156, PDE3B, IQSEC1, GAS1, NUP214, SLC11A1, RPL23A, ANKRD35, KRT86, BIRC5, TMPRSS2, FOSB, KRABD2, FAIM2, RPRD2, RASA3, LYNX1, EFEMP1, CST6, LBH, LTA, GPX1, RPS27, OTUD7B, S100A2, KIR3DL2, RRM2

Column: pcbi.1010761.s009.xlsx-Epi_GEMs-V81
Genes (44): IGFBP3, MCM3, FTL, TMIGD2, DST, GFI1, ZNF562, SLA, FXYD3, OASL, CD1C, CITED2, SULT2B1, USP22, NCDN, SGK1, RGS4, APBB1, KCTD12, HOPX, CD74, AXL, CCND1, AGAP6, PDLIM1, FANK1, DSG3, TTC9, KLK11, TOX2, CDK1, H3C10, TMC5, CLDN14, PYHIN1, LAYN, S100A13, C1QA, ISG20, PSME4, MACC1, GCLM, HAL, IGFBP6

Column: pcbi.1010761.s009.xlsx-Epi_GEMs-V82
Genes (42): NPC2, CHN1, CTHRC1, PRSS27, MYOM2, IL18R1, PDE9A, NRP2, LY96, NCOR2, TPD52, FBN2, LRRC58, SULT2B1, LYPD3, DIDO1, COXFA4L3, NTS, MAL, PTGES, CTSC, CPEB4, F3, NOTCH1, KRT8, SAT1, TYMS, H2BC15, PLAC9, TBX21, TPPP3, RPS3A, PDLIM4, ABHD14A, PRSS8, FBLN1, COL17A1, LAX1, NEO1, RRAS2, RHEX, TRIM11

Column: pcbi.1010761.s009.xlsx-Epi_GEMs-V83
Genes (46): ITGA6, CFH, COL5A1, SPRR1B, ABCC1, ZBED2, LAX1, MT1X, TSHZ2, SFN, TRIM58, CAMK4, GADD45A, TNFAIP3, DYNC2I1, KRT5, EMB, ZNF683, C1QB, MFAP2, YOD1, GATA3, TPM2, PIAS2, NUP214, BIRC5, LAMA4, SBSN, TRIOBP, PPP1R35, RHOB, ZBP1, PLXDC2, TTC16, EPAS1, PGM2L1, CLDN1, KRT7, TMPRSS6, RPL7, S100A8, CNN3, BNIP3L, IGFBP2, MYCL, CEACAM1

Column: pcbi.1010761.s009.xlsx-Epi_GEMs-V84
Genes (45): FDCSP, ASAH1, ITGA2, SIT1, TMEM45A, C12orf75, SPAG9, CDC20, CLDN1, EID3, PAQR3, RPS3, SUPT3H, LGALS7, CFD, PARP15, CAPRIN2, LIMA1, TNFSF10, FOXP3, EMP2, C19orf33, HOPX, FOLR3, DNAJC16, LYNX1, ATP2B1, SOX2, APLNR, MYL2, MAFF, ABCA2, VIM, SYK, AKR1B10, KYNU, ITK, MCM3, LGALS3, ZNF385A, MYO7A, ADM, FCER1G, ZFYVE28, SDC1

Column: pcbi.1010761.s009.xlsx-Epi_GEMs-V85
Genes (46): MMS22L, AGO2, PRKCH, IL1RN, KIR2DL4, ARRDC3, TUBB, DSC2, SEMA4A, CBLB, FSCN1, H2AZ1, CLDN10, IL33R, S100A11, CTSB, DZIP3, CES1, AKAP5, PIK3R1, RGS9, GPC3, RPS6KB1, RRAD, TIMP1, KBTBD2, SMPD3, KLRC1, LY6K, CXCL8, EPCIP, ARHGEF40, KRT17, CCL20, IL13RA2, SAT1, MUC1, CXCL11, SGK1, RNGTT, S100A8, KLRK1, HES4, CDKN3, SHISA2, CXCL17

Column: pcbi.1010761.s009.xlsx-Epi_GEMs-V86
Genes (45): CD55, SERTAD2, SPRR1B, DDIT4, IGFBP6, RBP7, SLC38A12, IL36RN, RTN1, SNAPC1, EVI5, PNP, CCR4, GPNMB, MX2, KRT75, S100A13, TCF7, KRT7, LMO7, BTG1, FRMD4A, FSCN1, IFRD1, CLEC7A, CD59, TUBB6, MT1E, MYOM2, PTAFR, CTTN, C1R, MXRA8, CYBRD1, NDRG2, KRT13, GZMB, FAR2, CCR5, CKLF, AQP3, UPP1, IER5, ZNF561, C12orf60
